Paper: PMC11099288
Source: Rummagene, which extracts columns of genes from supplementary tables. Genes are given as human symbols even where the study used another organism, and not in the table's order.

Column: fimmu-15-1369356.nxml-Table_1-Classification
Genes (8): CD24, CXCR4, NANOG, KIT, SOX2, ABCG2, THY1, CD44
